Paper: PMC11196400
Gene lists read by software from the paper's tables and supplementary files (Rummagene). Names were converted to human gene symbols, whatever the organism studied; row order is not kept.

Column: DataSheet_1.docx-3-Antibody
Genes (5): CD4, CD44, CD69, PTPRC, SELL
